Paper: PMC5215040
Source: Rummagene, which extracts columns of genes from supplementary tables. Genes are given as human symbols even where the study used another organism, and not in the table's order.

Column: NIHMS793139-supplement-3.xlsx-S3-Unnamed_1
Caption: (**Supplementary Table S3**)
Genes (18): ATM BCOR BIRC3 BRAF CHD2 DDX3X EGR2 FBXW7 ITPKB KRAS MED12 MYD88 NOTCH1 POT1 RIPK1 SAMHD1 SF3B1 ZMYM3

Column: NIHMS793139-supplement-2.xlsx-S2-Supplementary_Table_S2_List_of_genes_included_in_our_targeted_sequencing_panel
Caption: **Supplementary Table S2**
Genes (6): ATM BCOR BIRC3 BRAF CHD2 DDX3X

Column: NIHMS793139-supplement-2.xlsx-S2-Unnamed_1
Caption: **Supplementary Table S2**
Genes (6): EGR2 FBXW7 H1-4 ITPKB KRAS MED12

Column: NIHMS793139-supplement-2.xlsx-S2-Unnamed_2
Caption: **Supplementary Table S2**
Genes (6): MYD88 NOTCH1 NOTCH2 NRAS POT1 RB1

Column: NIHMS793139-supplement-2.xlsx-S2-Unnamed_3
Caption: **Supplementary Table S2**
Genes (6): RIPK1 SAMHD1 SF3B1 TP53 XPO1 ZMYM3
